Source: Rummagene, which extracts columns of genes from supplementary tables. Genes are given as human symbols even where the study used another organism, and not in the table's order.

Genes (6): C2, C3, C4A, C5, C6, C7
Column: EMS211310-supplement-Table_S1.xlsx-Catalog-big_cluster

Genes (8): CD247, CDH5, COL1A2, DLX1, DNAH12, KRT19, TPSD1, VPREB3
Column: EMS211310-supplement-Table_S1.xlsx-Catalog-pan-group_marker

Genes (244): A2M, ABCA6, ABCA8, ABLIM3, ACTA2, ADAMTS12, ADAMTS2, ADH1B, AKAP12, ANGPT1, ANTXR1, AOC3, APOE, ARHGAP20, ARHGAP28, ARSI, ATP1B2, BAG2, BCHE, BGN, BMP5, BMPER, C11orf96, C1S, C7, C8orf88, CALD1, CAMK2N1, CAVIN3, CCBE1, CCDC80, CD248, CDH11, CDO1, CENPV, CES1, CHST2, CLEC11A, CLIP3, CMBL, CNRIP1, CNTFR, COL13A1, COL14A1, COL16A1, COL1A1, COL1A2, COL21A1, COL3A1, COL5A1, COL5A2, COL6A1, COL6A2, COL6A3, COLEC12, COX7A1, CPXM1, CREB3L1, CRYAB, CXCL12, CYBRD1, DCN, DDR2, DES, DKK3, DST, ECRG4, EDNRA, EGFL6, EHD2, ELN, EMILIN1, ENPP2, EPB41L2, F10, FAM110B, FAM13C, FAM162B, FBLN1, FBLN2, FBLN5, FBN1, FBXO17, FEZ1, FGFR4, FHL1, FKBP10, FKBP7, FMOD, FN1, FOXF1, FREM1, FXYD1, FZD1, G0S2, GATA5, GDF10, GFRA2, GJA5, GLI3, GLT8D2, GPC3, GPC6, GPX8, GSTM5, GUCY1B1, GYG1, HOXA3, HOXA5, HOXB2, HOXB4, HOXB5, HOXB6, HSPB6, IGFBP3, IL11RA, IRS1, ISLR, ITGA1, ITGA8, KANK2, LAMA2, LAMA4, LHFPL6, LOXL1, LPAR1, LPL, LRRC17, LSAMP, LTBP1, LTBP4, LUM, LURAP1L, MATN2, MDFI, MEIS1, MEOX2, MFAP4, MGP, MMP2, MMP23B, MOXD1, MRC2, MTARC2, MXRA8, MYLK, NAALAD2, NBL1, NEXN, NID1, NR2F1, NUPR1, OGN, OLFML1, OLFML3, OSR1, PALLD, PCDH18, PCDH7, PCDHGC3, PCOLCE, PDE5A, PDGFRA, PDGFRB, PDZRN3, PIEZO2, PLAC9, PLAT, PLEKHH2, PLPP3, PLSCR4, PLXDC2, PMP22, POSTN, PPIC, PPP1R14A, PPP1R1B, PPP1R3C, PRDM6, PRKG1, PTH1R, PTN, PTPRD, RARB, RARRES1, RARRES2, RASL12, RND3, ROBO1, ROBO2, RSPO2, RUNX1T1, S1PR1, S1PR3, SAMD11, SCN7A, SDC2, SELENOM, SEMA3A, SEMA3D, SERPINE2, SFRP1, SFRP2, SLIT2, SLIT3, SLITRK6, SMPDL3A, SNAI2, SOD3, SOSTDC1, SPARCL1, SPON1, SRPX, SSPN, ST3GAL4, SULT1E1, SVEP1, SYDE1, TAGLN, TBX2, TBX3, TBX4, TBX5, TCEAL7, TCF21, TFPI, TGFB1I1, THY1, TMEM108, TMEM119, TMEM47, TMSB15A, TPM2, TRIL, TSHZ2, TSHZ3, UNC5C, VASN, VCAM1, VCAN, VEGFD, VSTM4, WNT2, ZNF385D
Column: EMS211310-supplement-Table_S1.xlsx-Inter-group_Markers-C0

Genes (611): AADAT, ABCC4, ABCC6, ACADL, ACSF2, ACSM3, ACSS3, ADAMTS6, ADGRF5, ADGRV1, ADIRF, ADK, AGER, AGPAT2, AGR2, AGRN, AIF1L, AJUBA, AKAP1, AKT1, AKTIP, ALCAM, ANK3, ANKRD29, ANKRD65, ANOS1, ANXA3, AP1M2, AQP3, AQP4, AR, ARHGEF19, ARHGEF5, ARL4C, ARL5B, ARSD, ARSL, ASPSCR1, ATP11A, ATP6V0E2, BAIAP2, BAIAP2L1, BCAS4, BCAT2, BCL11A, BCR, BEX1, BEX2, BMF, BMP3, C16orf89, C19orf33, C1orf116, C1orf198, C1orf210, C5, CA2, CABLES1, CADM1, CADPS2, CASP6, CCDC186, CCDC198, CCDC24, CCDC92, CD24, CD44, CD55, CD9, CDC50B, CDCA7, CDH1, CDH16, CDH3, CEBPA, CELF4, CELSR1, CEP15, CERS4, CFAP68, CGN, CGNL1, CHKA, CHMP4C, CKB, CLDN18, CLDN19, CLDN23, CLDN3, CLDN4, CLDN6, CLDN7, CLDN9, CLIC3, CLIC6, CLSTN3, CLU, CMTM8, CNKSR1, COBLL1, COL11A1, COL18A1, COL27A1, COL2A1, COL9A2, COL9A3, CORO2A, CPE, CPM, CRABP2, CRACR2B, CRB3, CREB3L2, CRELD1, CRLF1, CTSH, CXADR, CXCL17, CYB561, CYSTM1, DACT2, DAG1, DAPK1, DAPK2, DBNDD1, DCAF11, DCDC2, DDAH1, DDR1, DHCR24, DHCR7, DLG3, DMD, DMKN, DNAH14, DNALI1, DNMBP, DPP4, DRC11, DSG2, DSP, DTD1, DTNB, E2F8, ECHDC2, ECHDC3, EDN3, EFEMP1, EFNA1, EFNA4, EFNB2, EFNB3, EGR2, ELF3, ELF5, ELL2, EMID1, ENC1, ENO2, ENTREP1, EPB41L5, EPCAM, EPHA2, EPHX2, EPOR, EPS8L2, ERBB2, ERBB3, ERRFI1, ESRP1, ESRP2, ESYT3, ETV5, EVA1A, EVPL, EXPH5, F11R, FAM174B, FAM184A, FAM221A, FAM241B, FAM3B, FAM53C, FAT1, FBN2, FBN3, FBP1, FBRSL1, FBXL2, FGD4, FGFR2, FGFR3, FKBP1B, FLRT3, FN3K, FOLR1, FOXA1, FOXA2, FOXJ1, FOXP2, FOXP4, FRAS1, FREM2, FRY, FURIN, FXYD3, FZD2, FZD3, FZD6, GALNT3, GALNT7, GATA6, GCHFR, GDE1, GDF15, GKAP1, GOLGA8A, GOLGA8B, GPC4, GPC5, GPRC5A, GPRC5C, GPT2, GRB14, GRB7, GRHL2, GSAP, GSE1, GSTO2, HAS3, HDHD3, HES1, HID1, HIGD1A, HIP1R, HNF1B, HOOK1, HOOK2, HOPX, HPN, HS2ST1, HSBP1L1, HSD11B2, HSPG2, ICA1, IGFBP2, IGFBP6, IGSF3, IGSF9, IL17RE, IMMP2L, IMPA2, INSIG2, IRF6, IRX1, IRX2, IRX3, IRX5, ITGA2, ITGA3, ITGA6, ITPR3, KCNJ15, KCNK5, KCNS3, KDF1, KHDRBS2, KIAA1217, KIAA1958, KIF12, KIF21A, KIF5C, KLF5, KLHL23, KREMEN1, KRT17, KRT18, KRT19, KRT8, KRTCAP3, LAMA3, LAMA5, LAMB3, LAMC2, LAMP3, LARGE2, LIN7A, LLGL2, LMO7, LMTK2, LPAR2, LPCAT1, LPCAT3, LRBA, LRP5, LRRC36, LRRC61, LRRN1, LSR, MACROD1, MAFF, MAGI1, MAGI3, MAL2, MALL, MAP3K21, MAP7, MAPK13, MARVELD2, MARVELD3, MBIP, MCRIP2, ME1, MECOM, MEX3A, MFSD2A, MGST1, MLLT1, MLLT6, MMP15, MOB3B, MPZL2, MST1, MT1F, MTARC1, MTHFD2L, MTHFS, MTUS1, MUC1, MYEF2, MYH14, MYO1D, MYO5A, MYO5C, MYO6, MYRF, N4BP2L1, NAPSA, NAV2, NBEAL2, NBPF12, NDRG1, NECAB3, NECTIN3, NECTIN4, NEDD4L, NEDD9, NET1, NETO2, NHSL1, NHSL3, NIBAN2, NINL, NKX2-1, NLN, NMB, NOL4L, NOTUM, NR2F6, NSG1, NSUN7, NT5DC2, NUAK2, NUDT14, NUP210, NUPR2, OBSCN, OBSL1, OCIAD2, OCLN, OLFM2, OSBPL10, P3H2, PABPC1L, PACSIN3, PAK4, PARD6B, PARM1, PATJ, PATZ1, PAWR, PBX4, PCGF2, PCSK1N, PDGFA, PDGFC, PDGFRL, PDK1, PDPN, PEG3, PERP, PHF10, PHYHD1, PICK1, PIK3C2G, PIM3, PKP3, PLA2G12A, PLAGL2, PLCH1, PLEKHA7, PLEKHB1, PLEKHG1, PLEKHG3, PLEKHG4B, PLOD2, PLP2, PLPPR1, PLXNA2, PLXNB1, PM20D2, POGK, PPL, PPP1R13B, PPP1R13L, PPP1R14C, PPP1R3B, PPP1R9A, PPP2R5A, PRDM16, PRKAB1, PRKCD, PRKCI, PRKCZ, PRODH, PRR15L, PRSS22, PRSS8, PSAT1, PTP4A3, PTPN13, PTPRF, PTPRZ1, RAB11FIP1, RAB17, RAB20, RAB25, RAB3IP, RAB40C, RAMP1, RANBP17, RAP1GAP, RASEF, RASSF10, RASSF7, RASSF9, RBM47, REC8, RGL3, RGMA, RGMB, RGP1, RGS16, RHOD, RIPK4, RNASE1, RNF43, ROBO3, RPH3AL, RTL10, S100A14, SBK1, SCGB3A2, SCN9A, SCRIB, SDC1, SDC4, SEC11C, SEL1L3, SEMA3B, SEMA3C, SEMA3E, SEMA4A, SFTA2, SFTPB, SFTPC, SGSM2, SH2D4A, SH3BGRL2, SH3GLB2, SH3YL1, SHANK2, SHROOM3, SHTN1, SLC12A2, SLC19A2, SLC1A2, SLC25A23, SLC25A4, SLC2A1, SLC34A2, SLC35B4, SLC37A4, SLC38A1, SLC44A3, SLC4A7, SLC7A8, SLCO2A1, SMAD7, SMAGP, SMPDL3B, SMTNL2, SORBS2, SORD, SOWAHC, SOX11, SOX12, SOX2, SOX5, SOX6, SOX9, SP5, SPINT1, SPINT2, SPMIP5, SPPL2B, SPRY2, SRC, ST14, ST3GAL5, STAP2, STARD10, STOX2, SUPT3H, SUSD4, SVIP, SYDE2, SYNE4, TACSTD2, TBC1D2, TC2N, TCF7L1, TDRP, TENT5C, TES, TESC, TFB1M, TFF3, TGFB2, THAP12, TIPARP, TLCD4, TLE2, TM7SF2, TMC4, TMEM125, TMEM132A, TMEM164, TMEM191C, TMEM245, TMEM41A, TMEM54, TMEM59L, TMPRSS2, TNFRSF12A, TNNC1, TOB1, TOM1L1, TPD52, TPD52L1, TPPP3, TRABD2A, TRAF3IP2, TRAF4, TRIB1, TRIM2, TRIM24, TSPAN12, TSPAN13, TSPAN15, TST, TSTD1, TUBA4A, TUBB2B, UBP1, UBTD1, UGCG, UGT2B7, UNC13B, UNC13D, UPK3B, UPP1, USP54, VEGFA, VEPH1, VKORC1L1, VPS13A, VSIG2, VSNL1, VWA1, WDR91, WFDC2, WIF1, WNT7B, WWC1, WWC2, ZBED3, ZBTB24, ZDHHC1, ZDHHC12, ZDHHC13, ZDHHC9, ZMYM3, ZNF121, ZNF195, ZNF219, ZNF444, ZNF608, ZNF664, ZNF827, ZNRF3
Column: EMS211310-supplement-Table_S1.xlsx-Inter-group_Markers-C1

Genes (406): ABI3, ADA2, ADAM28, ADAP2, ADCY7, ADGRE5, AGR2, AIF1, ALOX5, ALOX5AP, ANXA1, AOAH, AP1B1, APBB1IP, ARHGAP25, ARHGAP27, ARHGAP30, ARHGAP4, ARHGAP45, ARHGAP9, ARHGDIB, ARHGEF6, ARPC1B, ARRB2, ATG16L2, B3GNT5, BCL2A1, BHLHE40, BID, BIN2, BMP2K, BST2, BTK, C19orf38, C1QA, C1QB, C1QC, C1orf162, C3AR1, C5AR1, CACNA2D3, CALHM6, CARD16, CARD9, CASP1, CCL3, CCL3L1, CCL4, CCL4L2, CCR1, CD14, CD163, CD180, CD1D, CD200R1, CD300A, CD300C, CD33, CD36, CD37, CD4, CD48, CD52, CD53, CD68, CD83, CD84, CD86, CD93, CDKN1A, CEBPA, CFP, CIITA, CLEC10A, CLEC4A, CLEC7A, CORO1A, CPPED1, CPVL, CSF1R, CSF2RA, CSF3R, CSTA, CTSD, CTSH, CTSS, CTSZ, CX3CR1, CXCL16, CXCL8, CXCR4, CYBB, CYRIA, CYSLTR1, CYTH4, CYTIP, DAPP1, DEF6, DENND3, DENND4B, DOCK2, DOCK8, DOK1, DOK2, DOK3, DPP7, DUSP2, EFHD2, EGR2, EHBP1L1, EMB, EMILIN2, ENTPD1, EPB41L3, EVI2A, EVI2B, F13A1, FCER1G, FCGR1A, FCGR2A, FCN1, FERMT3, FES, FGD2, FGL2, FGR, FLI1, FMNL1, FOLR2, FPR1, FYB1, GAS6, GATM, GCA, GIMAP4, GK, GLIPR1, GLRX, GMFG, GMIP, GNA15, GPAT3, GPBAR1, GPR183, GPR34, GPR65, GPSM3, GRK2, HACD4, HAVCR2, HBEGF, HCK, HCLS1, HCST, HDAC9, HHEX, HLA-DMA, HLA-DMB, HLA-DOA, HLA-DPA1, HLA-DPB1, HLA-DQA1, HLA-DQA2, HLA-DQB1, HLA-DRA, HLA-DRB1, HLA-DRB5, HMOX1, HPGDS, HRH2, ICAM1, ICAM3, IER5, IFI30, IGFLR1, IGSF6, IKZF1, IL10RA, IL13RA1, IL16, IL17RA, IL1B, IL6R, INPP5D, IQGAP2, IRAG2, IRF5, IRF8, ITGA4, ITGAL, ITGAM, ITGAX, ITGB2, ITPR2, JAK2, JAML, KCNAB2, KCNE3, KCNK6, KIAA0930, KYNU, LAIR1, LAPTM5, LAT2, LCP1, LCP2, LGALS2, LGALS9, LILRA2, LILRB1, LILRB2, LILRB3, LILRB4, LILRB5, LMO2, LPAR6, LPCAT2, LPXN, LRRC25, LRRK2, LSP1, LST1, LTC4S, LY86, LY96, LYL1, LYN, LYSMD2, LYST, LYVE1, LYZ, MAFB, MAN2B1, MARCHF1, MBP, MCOLN1, MCTP1, METRNL, MFSD1, MGAT4A, MILR1, MKNK1, MNDA, MPEG1, MRC1, MS4A4A, MS4A6A, MS4A7, MVP, MYO1F, MYO1G, MYO9B, NAAA, NABP1, NAGA, NAIP, NAMPT, NCF1, NCF2, NCF4, NCKAP1L, NFKBID, NLRP3, NPL, NR4A2, NR4A3, NRROS, OAS1, OGFRL1, OTUD1, OTULINL, P2RY13, P2RY6, PAK1, PARVG, PHACTR1, PIK3AP1, PIK3CD, PILRA, PLAUR, PLCB2, PLCG2, PLD4, PLEK, PMAIP1, POU2F2, PPP1R18, PRAM1, PRDM1, PREX1, PRKCD, PRMT2IP, PSTPIP1, PSTPIP2, PTAFR, PTGER4, PTPN6, PTPRC, PTPRE, PYCARD, PYGL, RAB31, RAB32, RAC2, RASA4, RASGEF1B, RASGRP4, RASSF2, RASSF4, RASSF5, RBKS, RBM47, RELT, RENBP, RETN, RGS1, RGS10, RGS14, RGS18, RGS19, RHBDF2, RILPL2, RIN3, RNASE1, RNASE6, RPS6KA1, RPS6KA4, RTN1, RUNX1, S100A4, S100A8, S100A9, SAMHD1, SAMSN1, SASH3, SCIMP, SELL, SELPLG, SEMA4A, SERPINA1, SERPINB1, SFMBT2, SGK1, SGK3, SH2B3, SH3BP1, SH3BP2, SH3TC1, SHTN1, SIGLEC10, SIPA1, SIRPA, SLA, SLC15A3, SLC16A3, SLC43A2, SLC7A7, SLC8A1, SLCO2B1, SMAP2, SNX10, SPECC1, SPI1, SPN, SRGN, STAB1, STAT5A, STK10, STK17B, STX11, STXBP2, SUSD3, SYK, TAGAP, TASL, TBC1D9, TBXAS1, TCIRG1, TFEC, TFRC, TGFB1, TGFBI, THEMIS2, TIPE2, TLR1, TLR2, TLR4, TMC8, TNF, TNFAIP2, TNFAIP3, TNFRSF1B, TNFSF13, TNFSF13B, TPP1, TYMP, TYROBP, UCP2, UNC93B1, VAV1, VSIG4, VSIR, WAS, WIPF1, WWP1, ZNF385A
Column: EMS211310-supplement-Table_S1.xlsx-Inter-group_Markers-C2

Genes (266): ABCG1, ACE, ACVRL1, ADAM15, ADCY4, ADGRF5, ADGRL4, ADM, AFAP1L1, AHSP, ALAS2, ANXA3, APLNR, APOL3, AQP1, ARAP3, ARHGAP18, ARHGAP27, ARHGAP29, ARHGAP31, ARHGEF15, ARHGEF3, ARL4A, BAALC, BCL6B, BPGM, BST2, C1orf54, CA4, CALCRL, CARD10, CASKIN2, CAV2, CAVIN2, CBX2, CD109, CD200, CD34, CD36, CD40, CD93, CDH5, CETP, CLDN5, CLEC14A, CLEC1A, CLEC2B, CLEC3B, CLIC2, CPNE2, CPNE8, CRACR2B, CTHRC1, DEPP1, DGKH, DIPK1B, DIPK2B, DLL4, DMTN, DOCK6, DOCK9, DPYSL3, DYSF, ECE1, ECSCR, EDN1, EFNA1, EGFL7, EGLN3, ELK3, EMCN, EMP1, ENG, EPAS1, EPHB4, ERG, ESAM, ETS1, EXOC3L1, EXOC6, FAM124B, FCN3, FECH, FGD5, FKBP1C, FLI1, FLT1, FLT4, FRY, GALNT18, GARRE1, GATA2, GBP4, GDPD5, GIMAP1, GIMAP4, GIMAP6, GIMAP7, GIMAP8, GJA1, GJA4, GMFG, GPR146, GPRC5B, GRAP, GRAPL, HBA1, HBA2, HBB, HBG1, HBG2, HBM, HECW2, HEG1, HHEX, HID1, HOMER3, HPGD, HSPA12B, HSPG2, HYAL2, ICAM2, IFI27, IL32, IL33, IL3RA, IPO11, ITGA5, ITGA6, ITM2A, JAM2, JCAD, KANK3, KDR, KIAA1671, KIT, KLHL5, LAYN, LDB2, LEPR, LGALS9, LIMS2, LMO2, LRMDA, LRRC32, LTC4S, LYL1, LYVE1, MAP3K11, MAP4K2, MARCHF3, MFNG, MMP28, MMRN1, MMRN2, MPP1, MYCT1, N4BP3, NEDD9, NEURL1B, NOSTRIN, NOTCH1, NOTCH4, NPDC1, NPR1, NPR3, NRN1, NT5E, NXN, OPTN, PALD1, PALM2AKAP2, PALMD, PARVB, PCDH12, PCDH17, PDE4B, PECAM1, PIEZO1, PIM3, PLAAT3, PLEKHG1, PLVAP, PLXND1, PODXL, PPM1F, PREX1, PRKCH, PROCR, PROS1, PTPRB, PTPRM, RALB, RAMP3, RAPGEF5, RASGRP3, RASIP1, RGCC, RGS5, RHOJ, RIPOR1, RNASE1, ROBO4, RPS6KA2, SASH1, SCARB1, SCARF1, SELENON, SEMA6A, SGK1, SH2D3C, SH3BP5, SH3TC1, SHANK3, SHE, SHROOM4, SLC4A1, SLCO2B1, SMAD1, SMAGP, SNCA, SNRK, SOX17, SOX18, SOX7, SPHK1, STRADB, SULT1A3, SULT1A4, TAL1, TAOK2, TCIM, TCN2, TCP11L2, TECPR1, TEK, TGM2, THBD, THEM6, THSD1, TIE1, TINAGL1, TIPE1, TLNRD1, TM4SF1, TM4SF18, TMEM140, TMEM204, TMEM255B, TMEM88, TNFAIP1, TNFRSF10D, TNFSF10, TNXB, TPST2, TSPAN11, TSPAN15, TSPAN18, TSPAN5, TSPAN7, USHBP1, VASH1, VWF, WFS1, WIPI1, ZEB1
Column: EMS211310-supplement-Table_S1.xlsx-Inter-group_Markers-C3

Genes (257): ABI3, ACAP1, ADA, ADAM8, ADGRE5, ADGRG1, ALOX5AP, ANXA2R, AOAH, APBB1IP, APOBEC3G, AQP3, ARHGAP25, ARHGAP30, ARHGAP45, ARHGAP9, ARHGDIB, ARHGEF3, ARID5A, ARL4C, ATP2A3, BIN2, CASP8, CCDC69, CCL3, CCL4, CCL4L2, CCL5, CCR7, CD160, CD2, CD244, CD247, CD27, CD300A, CD37, CD38, CD3D, CD3E, CD3G, CD48, CD52, CD53, CD6, CD69, CD7, CD8A, CD96, CLEC2B, CLEC2D, CLIC3, CORO1A, CSK, CST7, CTSW, CXCR4, CYFIP2, CYTIP, DEF6, DENND1C, DENND2D, DOCK8, DOK2, DUSP2, EFHD2, EMB, EOMES, ETS1, FASLG, FCER1G, FCGR3A, FCMR, FERMT3, FGD3, FGR, FLT3LG, FMNL1, FYB1, GATA3, GBP2, GBP5, GIMAP1, GIMAP2, GIMAP4, GIMAP6, GIMAP7, GMFG, GNLY, GPR65, GPSM3, GRAP2, GZMA, GZMB, GZMH, GZMK, GZMM, HCLS1, HCST, HLA-F, HOPX, HSH2D, ICAM3, IFITM1, IFNG, IKZF1, IKZF2, IKZF3, IL10RA, IL16, IL18RAP, IL27RA, IL2RB, IL2RG, IL32, IL7R, INPP5D, IPCEF1, ISG20, ITGA4, ITGAL, ITGB2, ITGB7, ITK, ITM2A, KCNAB2, KLRB1, KLRC1, KLRD1, KLRF1, KLRG1, LAPTM5, LAT, LCK, LCP1, LCP2, LEF1, LIME1, LPXN, LSP1, LTA, LTB, LY9, MATK, MBP, MCUB, MFNG, MGAT4A, MYO1F, MYO1G, NCOR2, NCR1, NCR3, NKG7, NUP210, OXNAD1, P2RY8, PCED1B, PIK3CD, PIK3IP1, PIK3R5, PILRB, PIM1, PIM2, PITPNC1, PLAAT4, PLAC8, PLEK, PLEKHF1, PMAIP1, PRF1, PRKCH, PSD4, PSMB9, PSTPIP1, PTGDR, PTGER4, PTK2B, PTPN22, PTPN4, PTPN6, PTPN7, PTPRC, PTPRCAP, PYHIN1, RAB29, RAB37, RAC2, RASA3, RASAL3, RASGRP2, RASSF5, RGL4, RGS1, RGS14, RHOF, RHOH, RIN3, RIPOR2, RNF125, RPS6KA1, RUNX3, S100A4, S1PR4, S1PR5, SAMD3, SASH3, SATB1, SCML4, SELL, SELPLG, SEMA4D, SEPTIN1, SH2D1A, SH2D1B, SH2D2A, SKAP1, SLA, SLA2, SLFN5, SNX20, SPN, SPOCK2, SRGN, STAT4, STK10, STK17A, STK17B, STK4, SUN2, SYTL1, TAGAP, TAP1, TBC1D10C, TBX21, TCF7, TESPA1, TGFB1, TIGIT, TMC8, TMIGD2, TNFAIP3, TNFRSF25, TOX, TRAF3IP3, TRAT1, TRPV2, TSPAN32, TXK, TYROBP, UNC13D, WAS, WIPF1, XCL1, XCL2, ZAP70, ZBTB16, ZC3H12A
Column: EMS211310-supplement-Table_S1.xlsx-Inter-group_Markers-C4

Genes (168): A1BG, ACSM3, AFF3, ALOX5, AMN, APBB1IP, ARHGAP25, ARPP21, ATP2A3, BACH2, BANK1, BCAS4, BCL7A, BLK, BLNK, BTK, CAMK1D, CCDC191, CCDC69, CD180, CD19, CD22, CD24, CD37, CD38, CD40, CD52, CD53, CD69, CD72, CD79A, CD79B, CDKN2D, CIITA, CLEC2D, CORO1A, CXCR4, CYB561A3, CYFIP2, CYTIP, DGKD, DNASE1L3, DOK3, DTX1, EAF2, EBF1, EMB, FADS3, FCHO1, FCMR, FCRL1, FCRLA, FGD2, FLI1, GAPT, GCSAM, GMFG, GNG7, GPR18, GRAP, GRAPL, H2BC12, HCK, HCLS1, HIP1R, HLA-DMA, HLA-DMB, HLA-DOA, HLA-DPA1, HLA-DPB1, HLA-DQA1, HLA-DQA2, HLA-DQB1, HLA-DRA, HLA-DRB1, HLA-DRB5, HSH2D, IGLL1, IGLL5, IKZF1, IKZF2, IKZF3, IRAG2, IRF4, IRF8, ISG20, ITGA4, JCHAIN, KIAA0040, KLHL14, KMO, LAIR1, LAPTM5, LAT2, LDLRAD4, LGALS9, LSP1, LTB, LY86, LYN, MAP4K1, MCUB, MME, MS4A1, MYB, MYO1G, MZB1, NCF1, NCF4, NCKAP1L, NEIL1, NIBAN3, NLRC5, P2RX1, P2RY8, PARP15, PAX5, PCDH9, PHACTR1, PIK3AP1, PIK3CD, PIM2, PIP5K1B, PLCG2, PLD4, PLEKHA2, POU2AF1, POU2F2, PSMB9, PTK2B, PTPN6, PTPRC, PTPRCAP, QRSL1, RAC2, RAG1, RAG2, RALGPS2, RASGRP2, RCSD1, RGS19, RHBDF2, RHOH, RIPOR2, RNGTT, RUBCNL, S1PR4, SASH3, SEPTIN1, SIT1, SLC9A7, SP140, SPI1, SPIB, STRBP, SYK, SYVN1, TAGAP, TBC1D10C, TCL1A, TIFA, TPD52, TRIM22, TTC7A, VPREB1, VPREB3, WAS, ZNF296
Column: EMS211310-supplement-Table_S1.xlsx-Inter-group_Markers-C5

Genes (1530): ABAT, ABCA13, ABCA2, ABCA5, ABCB10, ABCC5, ABCC6, ABCD3, ABHD11, ABHD17B, ABHD2, ABHD6, ABITRAM, ABL2, ABO, ABR, ACAP1, ACSBG1, ACSS1, ACVR1, ACVR1B, ACVR2B, ACYP1, ADA2, ADCY9, ADGB, ADGRV1, AFDN, AGAP1, AGBL2, AGBL4, AGBL5, AGR2, AGR3, AHI1, AK7, AK8, AK9, AKAP14, AKAP6, AKNA, ALCAM, ALDH1A1, ALDH3B1, ALDH5A1, ALKBH5, ALMS1, ALOX15, ALS2, AMPD3, AMY1A, AMY1B, AMY1C, ANAPC4, ANG, ANK3, ANKDD1B, ANKEF1, ANKFN1, ANKMY1, ANKRD13D, ANKRD37, ANKRD39, ANKRD42, ANKRD45, ANKRD54, ANKRD65, ANKRD66, ANKS1A, ANKZF1, AP1M2, APH1B, APOBEC4, APOO, APPL2, AQP3, ARAP2, AREG, ARFGEF3, ARHGAP18, ARHGAP32, ARHGAP33, ARHGAP39, ARHGAP44, ARHGEF28, ARHGEF38, ARL13B, ARL6, ARMC2, ARMC3, ARMC9, ARMH1, ARRDC4, ARSD, ARVCF, ASL, ASTN2, ASXL2, ATF7IP2, ATG9B, ATP13A3, ATP13A4, ATP2A2, ATP2C2, ATP8B1, ATP9A, ATR, AZU1, B3GALT4, B3GNT5, B9D1, B9D2, BAIAP2, BAIAP2L1, BAIAP3, BBIP1, BBOF1, BBS12, BBS2, BBS4, BBS5, BBS9, BCAS1, BCAS3, BCAS4, BCL6, BCL9L, BCO2, BDH1, BEST4, BICC1, BICDL2, BIN3, BORCS7, BORCS8, BRD3OS, BRF1, BSCL2, BTBD1, BTBD3, BTBD9, BTC, C10orf67, C10orf95, C11orf16, C11orf71, C11orf97, C12orf75, C12orf76, C19orf33, C19orf44, C1orf141, C1orf87, C20orf96, C21orf58, C22orf15, C22orf23, C2CD2L, C2CD3, C2CD5, C2orf81, C5AR1, C6, C6orf118, C6orf132, C6orf52, C7orf57, C8orf34, C9orf72, CABCOCO1, CACNB3, CACNG6, CALML4, CAMK1D, CAMSAP1, CAP2, CAPN10, CAPS, CAPS2, CAPSL, CARF, CARS1, CASP9, CASZ1, CATIP, CATSPERD, CATSPERE, CC2D2A, CCDC121, CCDC125, CCDC13, CCDC138, CCDC146, CCDC148, CCDC157, CCDC160, CCDC17, CCDC170, CCDC171, CCDC180, CCDC181, CCDC187, CCDC190, CCDC191, CCDC24, CCDC28A, CCDC30, CCDC33, CCDC34, CCDC39, CCDC40, CCDC57, CCDC60, CCDC61, CCDC66, CCDC69, CCDC74A, CCDC74B, CCDC78, CCDC81, CCDC88C, CCDC89, CCHCR1, CCL15, CCNA1, CCNO, CCP110, CD164L2, CD24, CD38, CD9, CDC14A, CDC42BPG, CDC42EP3, CDC50B, CDH1, CDH26, CDHR3, CDHR4, CDK20, CDK7, CDKL1, CDKL2, CDKN1A, CDNF, CDON, CDS1, CELSR1, CENPM, CENPS, CEP104, CEP112, CEP126, CEP128, CEP131, CEP162, CEP164, CEP170B, CEP19, CEP250, CEP41, CEP43, CEP78, CEP83, CEP89, CEP97, CERKL, CERS4, CES1, CFAP100, CFAP107, CFAP119, CFAP126, CFAP141, CFAP144, CFAP157, CFAP161, CFAP184, CFAP206, CFAP20DC, CFAP210, CFAP221, CFAP251, CFAP263, CFAP276, CFAP299, CFAP300, CFAP410, CFAP43, CFAP44, CFAP45, CFAP46, CFAP47, CFAP52, CFAP53, CFAP54, CFAP57, CFAP58, CFAP61, CFAP65, CFAP69, CFAP70, CFAP73, CFAP74, CFAP77, CFAP90, CFAP91, CFAP92, CFAP95, CFAP96, CFAP97D2, CFAP99, CFH, CGN, CHCHD6, CHST6, CHST9, CIBAR2, CIDEB, CIMAP1B, CIMAP3, CIMIP1, CIMIP2B, CIMIP2C, CIMIP5, CIMIP6, CIPC, CLBA1, CLDN3, CLDN4, CLDN7, CLDN9, CLGN, CLHC1, CLIC6, CLIP1, CLMN, CLPTM1L, CLXN, CMIP, CMTM4, CNFN, CNGA4, CNIH2, CNKSR1, CNOT1, CNOT11, CNOT6, CNTD1, CNTRL, COBL, COG7, COL28A1, COMMD7, COPRS, COQ10A, COQ8B, CORO2A, CORO7, CPLANE1, CPM, CPNE8, CPT1A, CRACDL, CRACR2B, CRADD, CRB3, CRIP1, CRISP2, CROCC, CROCC2, CRY2, CSMD1, CSNK1G1, CSNK1G2, CSPP1, CST6, CTBS, CTSD, CTSH, CTSS, CTTN, CTXN1, CUEDC1, CXADR, CXCL17, CXXC4, CYB561, CYB5D1, CYB5D2, CYB5R1, CYP4B1, CYP4X1, CYSTM1, DAG1, DAPL1, DAPP1, DAW1, DCDC1, DCDC2, DCDC2B, DDAH1, DDI2, DDR1, DEDD2, DEGS2, DENND6B, DERL3, DEUP1, DGKH, DHCR24, DHRS4L2, DHRS7B, DHX40, DHX57, DIS3L2, DIXDC1, DLEC1, DLG4, DLG5, DLL1, DMD, DMKN, DMPK, DNAAF1, DNAAF10, DNAAF11, DNAAF19, DNAAF3, DNAAF4, DNAAF5, DNAAF6, DNAAF8, DNAH1, DNAH10, DNAH11, DNAH12, DNAH2, DNAH3, DNAH5, DNAH6, DNAH7, DNAH9, DNAI1, DNAI2, DNAI3, DNAI4, DNAI7, DNAJA4, DNAJB13, DNAJC12, DNAJC16, DNAJC27, DNAJC5, DNAL1, DNAL4, DNALI1, DNMBP, DOC2A, DPCD, DPY19L1, DPY19L2, DPY19L3, DRC1, DRC10, DRC11, DRC12, DRC2, DRC3, DRC4, DRC5, DRC7, DRC8, DRC9, DSP, DTHD1, DTNA, DTX2, DUOX1, DUSP14, DUSP18, DUSP19, DVL1, DYDC1, DYDC2, DYNC2H1, DYNC2I1, DYNLRB2, DYNLT2B, DYNLT4, DYNLT5, DYRK1B, DYRK2, DZANK1, DZIP1, DZIP1L, DZIP3, ECT2L, EEF2K, EEIG1, EFCAB10, EFCAB11, EFCAB12, EFCAB6, EFCAB7, EFEMP1, EFHB, EFHC1, EFHC2, EFNB3, EHBP1L1, EHF, EID2B, ELAPOR1, ELF3, ELK3, ELL3, ELMO3, ELP1, EML1, EML2, ENDOG, ENKD1, ENKUR, ENO2, ENO4, ENPP4, ENPP5, EPB41L1, EPB41L4A, EPB41L4B, EPCAM, EPPK1, EPS8L2, ERBB3, ERICH3, ERICH5, ERLIN1, ERLIN2, ERLN, ERP27, ESPN, ESRP1, ESRRG, ESYT2, EVA1C, EVI5, EVPL, EXPH5, EYA1, F11R, FAAH, FAAH2, FABP6, FAIM, FAM120B, FAM131A, FAM149A, FAM161A, FAM174A, FAM174B, FAM216B, FAM221A, FAM227A, FAM227B, FAM229B, FAM47E, FAM53B, FAM76A, FAM81B, FAM86B1, FAM8A1, FANK1, FARP2, FBF1, FBRS, FBXL13, FBXL2, FBXO11, FBXO15, FBXO16, FBXO31, FBXO36, FBXO6, FBXW9, FCF1, FDXR, FGGY, FHAD1, FHDC1, FHOD3, FKBP6, FLACC1, FLNB, FMN1, FMN2, FNDC11, FOCAD, FOLR1, FOXA1, FOXA2, FOXJ1, FRMPD2, FRY, FSD1L, FSIP1, FTO, FUCA1, FUT8, FUZ, FXYD3, FZD6, GALC, GALK2, GALM, GALNS, GALNT12, GALNT3, GAPVD1, GAS2L2, GBP3, GCHFR, GCLM, GCNT2, GDF15, GEMIN6, GFM2, GFOD2, GFPT1, GIPR, GJB7, GK, GLB1L, GLB1L2, GLCCI1, GLIS3, GLRB, GMPPB, GNA11, GNA14, GOLGA6L9, GOLM1, GOLM2, GOLPH3L, GON7, GPR135, GPR162, GRAMD1C, GRAMD2B, GRHL2, GRIN3B, GSTA1, GSTA2, GSTA3, GTF2IRD2, GTPBP1, H2BC21, H2BC5, H4C14, H4C15, HACD4, HAGH, HAGHL, HEATR5A, HEMK2, HHLA2, HINT3, HIPK1, HIPK3, HMGN5, HMGXB3, HOATZ, HOOK1, HS3ST1, HS3ST6, HSBP1L1, HSD11B1L, HSPA12A, HSPA4L, HYDIN, ICA1, ICA1L, ICMT, IDH3A, IDNK, IDS, IFFO2, IFI27, IFI6, IFT122, IFT140, IFT172, IFT38, IFT46, IFT54, IFT56, IFT70A, IFT74, IFT80, IFT81, IFT88, IGF1R, IGSF10, IL20RA, IL5RA, IL6R, IL7, INPP5E, INSR, INTU, IPO13, IQANK1, IQCC, IQCE, IQCH, IQCK, IQSEC2, IQUB, IRAK1BP1, IRF6, IRX2, IRX3, IRX5, ISG20, ITGA3, ITGB8, JADE1, JHY, JPT2, KALRN, KANSL1L, KATNAL1, KATNAL2, KATNB1, KATNIP, KBTBD4, KCNE1, KCNH3, KCNJ16, KCNK1, KCNN3, KCNRG, KCTD1, KCTD11, KDM1B, KDM3B, KDM4A, KIAA0040, KIAA0232, KIAA0319, KIAA0319L, KIAA0753, KIAA0825, KIAA1549, KIAA1671, KIAA2012, KIAA2013, KIF19, KIF21A, KIF24, KIF27, KIF3A, KIF3B, KIF6, KIF9, KIFAP3, KLF5, KLHDC10, KLHDC9, KLHL13, KLHL32, KMT5A, KMT5C, KNDC1, KREMEN1, KRT18, KRT19, KRT8, KRT80, KRTCAP3, L3MBTL2, LAMB3, LAMC2, LARP4B, LCA5, LCA5L, LCLAT1, LDLRAD1, LEKR1, LIAT1, LIMK2, LKAAEAR1, LLGL2, LMLN, LMNTD1, LMO2, LMO3, LMO7, LOC102723475, LOC107983987, LONP1, LPAR3, LRBA, LRGUK, LRIG1, LRP11, LRP2BP, LRRC10B, LRRC18, LRRC23, LRRC26, LRRC27, LRRC34, LRRC36, LRRC37B, LRRC4, LRRC43, LRRC45, LRRC46, LRRC49, LRRC56, LRRC61, LRRC71, LRRC73, LRRC74B, LRRC8B, LRRC9, LRRIQ1, LRRIQ3, LRTOMT, LRWD1, LSM14B, LSR, LY6G5C, LY6H, LY75, LYPD6B, LYRM9, LZTFL1, MAGI1, MAGI3, MAGIX, MAK, MAL2, MAP1A, MAP3K19, MAP6, MAP7, MAP9, MAPK10, MAPK15, MAPK8IP1, MAPKBP1, MAPRE3, MARCHF10, MARVELD2, MAT1A, MATCAP2, MB, MBD2, MBP, MCAT, MCU, MDH1B, MDM2, MED25, MED31, MEIG1, METRN, METTL27, MFSD6, MGAT5, MGST1, MIA2, MICAL3, MID1IP1, MINDY4, MIPEP, MISP, MISP3, MITF, MKS1, MLF1, MLLT1, MNS1, MOK, MORN1, MORN2, MORN3, MORN4, MORN5, MPDZ, MPP7, MPZL3, MRLN, MRNIP, MROH1, MROH9, MRPL53, MS4A8, MSH3, MSI2, MT1E, MT1F, MTF1, MTMR12, MTRR, MTSS2, MUC1, MUC15, MUC20, MUC4, MVP, MYB, MYCBP, MYCBPAP, MYEF2, MYH14, MYL5, MYO15B, MYO1D, MYO1E, MYO5B, MYO5C, MYO6, MZF1, NAT1, NAT14, NAV2, NBEA, NCALD, NCOA7, NCS1, NDFIP2, NDUFA7, NDUFB8, NECTIN4, NEDD4L, NEIL1, NEK10, NEK11, NEK4, NEK5, NHLRC4, NHSL3, NIBAN2, NME5, NME7, NME9, NOS3, NPEPL1, NPHP1, NPHP4, NPIPA1, NPIPA5, NPIPA7, NPTN, NQO1, NR2F6, NRBP2, NRG4, NSUN7, NTN1, NUDT14, NUDT7, NUMBL, NUP62CL, NWD1, OCEL1, OCLN, ODAD1, ODAD2, ODAD3, ODAD4, ODF2, OGFOD2, OMA1, OMG, ORAI2, ORMDL2, OSBP, OSBPL3, OSBPL6, OSCP1, OTUD4, OVOL2, OXTR, P4HA2, P4HTM, PACRG, PACRGL, PAIP2B, PALMD, PAQR7, PARD6B, PASK, PATJ, PCDH17, PCSK1N, PCSK4, PCYT1B, PCYT2, PDE4DIP, PDE6B, PDLIM4, PDPK1, PER2, PERP, PEX11G, PEX39, PEX6, PFKP, PGAP1, PGM2L1, PHF2, PHLPP1, PHTF1, PI4K2B, PIERCE1, PIERCE2, PIGO, PIGP, PIGQ, PIH1D2, PIM2, PITPNA, PITPNM1, PKD1, PKP3, PLA2G10, PLAAT3, PLAC8, PLCE1, PLCH1, PLEC, PLEKHA7, PLEKHB1, PLP2, PLPP2, PLPP5, PLPPR3, PLS1, PLXNA2, PLXNB1, PNMA8A, POFUT2, POLR1C, POU2AF1, POU2AF3, PPIL6, PPL, PPOX, PPP1R14C, PPP1R16A, PPP1R42, PPP2CB, PPP4R1, PPP6R1, PRKAR2A, PRKCE, PRKCZ, PRMT8, PROM1, PROSER3, PRPF40B, PRR18, PRR29, PRR7, PRRG4, PRRT2, PRRT3, PRSS12, PRSS22, PRXL2C, PSENEN, PSMC3IP, PSPH, PTGER2, PTPMT1, PTPRF, PTPRN2, PTPRT, PTPRU, PUDP, PWWP2B, PXN, PYCR2, PYCR3, QTGAL, RAB11FIP1, RAB11FIP4, RAB20, RAB25, RAB36, RAB3IP, RABGAP1L, RABL2A, RABL2B, RAD9A, RADX, RALGAPA2, RALGDS, RALGPS1, RANBP10, RAPGEF1, RASA3, RASAL2, RASEF, RASGEF1B, RASSF10, RASSF6, RASSF7, RBKS, RBM14, RBM38, RBM47, RCAN3, REC8, REEP1, REEP6, REPIN1, RFX2, RFX3, RGPD6, RGS12, RGS14, RGS22, RHPN1, RHPN2, RIBC1, RIBC2, RIIAD1, RILPL2, RIPK4, RIPOR2, RITA1, RNASE4, RNF144B, RNF32, RNF6, ROPN1L, RORC, RP1, RPGR, RPGRIP1L, RPP38, RPS6KA1, RRAD, RSPH1, RSPH10B, RSPH10B2, RSPH14, RSPH3, RSPH4A, RSPH9, RUNDC1, RUNX1, RUVBL1, SAMD15, SAMD4B, SAMHD1, SANBR, SATB1, SAXO2, SAXO4, SAXO6, SCARF2, SCGB2A1, SCGB3A2, SCHIP1, SCRN1, SDC4, SDHAF4, SDK1, SEC11C, SEC16A, SEMA3C, SEMA3E, SERPINA1, SERPINI2, SERTAD4, SETD4, SFI1, SFXN3, SGMS2, SGPL1, SH3GLB2, SH3RF1, SHANK2, SHROOM3, SIDT2, SIK3, SIPA1L3, SIX1, SIX4, SLAIN2, SLC11A2, SLC12A7, SLC16A11, SLC16A5, SLC17A5, SLC20A2, SLC22A23, SLC22A4, SLC25A14, SLC25A29, SLC25A4, SLC27A2, SLC29A1, SLC2A13, SLC30A1, SLC35A2, SLC35A3, SLC37A1, SLC38A6, SLC41A1, SLC44A4, SLC4A8, SLC51B, SLC6A6, SLC7A2, SLC7A6, SLCO3A1, SLFN13, SLFN5, SLPI, SMAP2, SMIM22, SMIM5, SMKR1, SMPD2, SMPD3, SMURF1, SNAPC4, SNCAIP, SNED1, SNTN, SOAT1, SORBS2, SORT1, SOX2, SPA17, SPACA9, SPAG1, SPAG17, SPAG6, SPAG8, SPATA13, SPATA17, SPATA18, SPATA24, SPATA33, SPATA4, SPATA6, SPATA6L, SPATA7, SPATS1, SPEF1, SPEF2, SPICE1, SPIRE2, SPMIP6, SPOPL, SPPL2B, SPR, SPRYD3, SPSB1, SPSB2, SRCIN1, SRD5A2, SREBF1, SRGAP3, ST14, ST3GAL6, ST6GALNAC1, ST6GALNAC2, STAG3, STAM2, STARD10, STARD9, STEAP3, STIM2, STIMATE, STK11, STK11IP, STK32C, STK33, STK36, STMND1, STOML3, STOX1, STPG1, STRBP, STX2, STXBP4, STYXL1, SULT1A1, SURF2, SYNGAP1, SYS1, SYT8, SYTL1, SYTL3, TACC2, TACSTD2, TAPT1, TBC1D22B, TBC1D8, TBL1X, TC2N, TCHP, TCTN2, TDRP, TEAD1, TEKT1, TEKT2, TEKT3, TEKT4, TENT4B, TESMIN, TEX26, TEX9, TFCP2, TFF3, THADA, THNSL2, TIGD4, TIPE1, TJP3, TKFC, TLCD2, TLR5, TM7SF2, TMC4, TMC5, TMED7, TMEM107, TMEM120B, TMEM121, TMEM125, TMEM131, TMEM138, TMEM154, TMEM17, TMEM178A, TMEM190, TMEM212, TMEM218, TMEM231, TMEM232, TMEM234, TMEM250, TMEM254, TMEM40, TMEM45B, TMEM53, TMEM67, TMEM68, TMEM8B, TMEM94, TMPRSS2, TMPRSS3, TMT1A, TOB1, TOGARAM1, TOGARAM2, TOM1L1, TP53AIP1, TP53INP1, TP73, TPCN1, TPPP, TPPP3, TPRG1L, TRADD, TRAF3, TRAK1, TRAPPC8, TRAPPC9, TREM1, TRIM2, TRIM29, TRIM37, TRIM41, TRIM56, TRIP13, TRMT10A, TRMT1L, TSGA10, TSLIG3C, TSNAX, TSNAXIP1, TSPAN1, TSPAN15, TSPAN19, TSPOAP1, TSPYL5, TST, TSTD1, TTBK2, TTC12, TTC16, TTC21A, TTC21B, TTC23L, TTC29, TTC32, TTC5, TTC6, TTC8, TTLL1, TTLL10, TTLL3, TTLL4, TTLL5, TTLL6, TTLL7, TTLL9, TUB, TUBA4B, TULP3, TUSC2, TYMP, TZMP1, UBAC1, UBALD2, UBE2H, UBE2M, UBE2Q1, UBE3B, UBE3D, UBL3, UBN2, UBXN10, UBXN11, UGT2B17, ULK4, UNC119B, UNC13B, UNC93B1, UPF1, USP19, USP2, USP21, USP40, USP43, USP51, USP54, UVSSA, VANGL1, VCF2, VPS13A, VPS13C, VRK3, VSTM2L, VWA3A, VWA3B, VWA5A, VWA7, WDPCP, WDR19, WDR27, WDR31, WDR35, WDR38, WDR47, WDR49, WDR54, WDR5B, WDR73, WDR83, WDR86, WDR90, WDR93, WDTC1, WFDC2, WFDC3, WFS1, WHRN, WIF1, WRAP53, WRNIP1, WWC1, XPNPEP3, XRRA1, ZBBX, ZBTB18, ZBTB4, ZBTB7A, ZBTB7C, ZC2HC1C, ZC3H6, ZCWPW1, ZDHHC1, ZDHHC11, ZDHHC11B, ZDHHC13, ZER1, ZFAND4, ZFHX2, ZMAT1, ZMIZ2, ZMYND10, ZMYND12, ZMYND8, ZNF19, ZNF20, ZNF214, ZNF232, ZNF264, ZNF273, ZNF3, ZNF33B, ZNF396, ZNF440, ZNF444, ZNF446, ZNF474, ZNF487, ZNF584, ZNF599, ZNF609, ZNF664, ZNF667, ZNF688, ZNF749, ZNF768, ZNHIT2, ZSCAN1, ZSCAN5A
Column: EMS211310-supplement-Table_S1.xlsx-Inter-group_Markers-C6

Genes (249): ACAP3, ACOT7, ACVR2B, AFAP1L2, AIF1L, AKT3, ALDH1A1, ALK, ANK2, AOPEP, APBA2, APLP1, ARC, ARHGEF28, ARVCF, ASCL1, ASRGL1, ATCAY, ATL1, ATP6V0E2, BAALC, BEX1, BEX2, BICD1, C14orf132, CADM1, CADM2, CADM3, CADM4, CAP2, CCDC171, CCDC184, CD24, CD9, CDH19, CDH2, CDH6, CELF3, CHD7, CHGA, CHGB, CHL1, CHRNA3, CHRNA7, CHRNB4, CLASP2, CLIP3, CMTM5, CNP, COL25A1, CRABP1, CRMP1, CRYAB, CTH, CTNNA2, CTXN1, DBNDD1, DCX, DLG2, DLK1, DLL3, DLX1, DLX2, DLX5, DPYSL3, DPYSL4, DPYSL5, DUSP4, ECEL1, EEF1A2, EFNB2, EGFLAM, ELAVL3, ELAVL4, EML5, ENO2, ENOX1, ERBB3, FADS2, FGF13, FLRT3, FSD1, FXYD7, FZD3, GAL, GAP43, GARNL3, GAS7, GDAP1, GDAP1L1, GFRA1, GNG3, GNG4, GPC2, GPM6B, H2AC25, HAND2, HES6, HEYL, HMGA2, HS6ST2, IGLON5, INA, INPP5F, INSC, INSM1, ISL1, ITPK1, JAKMIP2, KCNQ2, KHDRBS3, KIF13B, KIF1A, KIF1B, KIF21A, KIF5C, KLF7, KLHL13, L1CAM, LGI4, LSAMP, MAB21L1, MACIR, MAP2, MAPRE3, MAPT, METRN, MMP15, MMP17, MPPED2, MPZ, MVB12B, MYEF2, MYT1, NAP1L3, NAP1L5, NBEA, NCAM1, NCAM2, NCOA7, NDRG4, NEFL, NEFM, NELL2, NES, NGFR, NKAIN3, NKAIN4, NLGN3, NLGN4X, NNAT, NPDC1, NPR3, NPTX2, NRSN1, NRXN1, NRXN2, NUDT11, OLFM1, OLFM2, PAQR6, PCBP4, PCDH1, PCDH17, PCDH9, PCSK1N, PCSK2, PDLIM4, PDXP, PGAP4, PHOX2A, PHOX2B, PHYHIPL, PKIA, PLCB4, PLP1, PODXL2, PPP2R2B, PPP2R5B, PRCD, PRPH, PTPRZ1, PYGB, RAB3A, RAB3C, RAMP1, REEP2, RETREG1, RGMB, RNF150, RTN1, RUNDC3A, S100B, SARM1, SBK1, SCG2, SCG3, SCG5, SCHIP1, SCN9A, SEC11C, SEMA3B, SEZ6L2, SHD, SHISA9, SLC15A3, SLC22A17, SLC25A4, SLC35F1, SLC5A7, SNAP25, SNTB1, SNX7, SORCS1, SOX10, SOX2, SRRM4, ST3GAL6, STAC, STMN2, STMN3, STMN4, STRA6, SYP, SYT1, SYT11, TAC1, TAC3, TAGLN3, TCEAL7, TENM3, TFAP2A, THY1, TLCD3B, TLX2, TMEFF1, TMEM176A, TMEM35A, TMEM59L, TMOD2, TOX, TTLL7, TTYH1, TUBB2B, TUBB3, TUBB4A, UCHL1, ZFHX4, ZNF536
Column: EMS211310-supplement-Table_S1.xlsx-Inter-group_Markers-C7

Paper: PMC7618435 (part 1 of 11)
